Paper: PMC13264506
Gene lists read by software from the paper's tables and supplementary files (Rummagene). Names were converted to human gene symbols, whatever the organism studied; row order is not kept.

Column: v1.xml-Table_4-Biomarker
Genes (9): ATRX BRAF CD274 KIT MAP2K7 NF1 NRAS PTEN TERT
